Paper: PMC3024544
Source: Rummagene, which extracts columns of genes from supplementary tables. Genes are given as human symbols even where the study used another organism, and not in the table's order.

Column: v1.xml-Table_1-Down_regulated_genes
Genes (12): FLNB MPZL2 LIMA1 FN1 BMP1 EPS8L2 DSC2 COL1A1 COL17A1 CDC42 BMPR2 COL4A5

Column: v1.xml-Table_1-Unnamed_3
Genes (12): LAMB3 LAMA3 ITGAV ITGB4 KIF13B NOTCH3 LAMC2 NRP2 FXYD3 NEBL ITGB6 GSN

Column: v1.xml-Table_1-Unnamed_6
Genes (12): SEC14L2 SLITRK6 NTN4 TRIM5 PACS1 TRIOBP YPEL5 TNC UBE2Q2 SLPI TRIM22 TSPAN1
